Paper: PMC11272288
Source: Rummagene, which extracts columns of genes from supplementary tables. Genes are given as human symbols even where the study used another organism, and not in the table's order.

Column: medi-103-e33705.nxml-Table_1-Upregulated_genes
Genes (10): LTB, CCL21, RASAL3, CCR7, PIGR, TBC1D10C, CCL19, JAK3, IL7R, REG1A

Column: medi-103-e33705.nxml-Table_1-Adjusted_P_value_1
Genes (10): TAGLN, EMCN, DCN, MYH11, KNG1, ACTA2, MGP, LPL, TIMP3, TMEM204

Column: medi-103-e33705.nxml-Table_4-Rank_methods_in_cytoHubba
Genes (11): MYH11, ACTA2, TAGLN, CCL19, CCR7, TPM2, CSRP1, MYL9, MCC, MYLK, CALD1

Column: medi-103-e33705.nxml-Table_4-Unnamed_1
Genes (10): KNG1, TAGLN, CXCL1, ACTA2, MYLK, CSRP1, MYH11, TPM2, CALD1, MYL9

Column: medi-103-e33705.nxml-Table_4-Unnamed_2
Genes (10): MYH11, S1PR4, IKZF1, TPM2, TAGLN, MYLK, ACTA2, CCR7, CCL19, MYL9

Column: medi-103-e33705.nxml-Table_4-Unnamed_3
Genes (10): CCL19, MYH11, IKZF1, TPM2, MYLK, ACTA2, CCR7, S1PR4, KNG1, TAGLN

Column: medi-103-e33705.nxml-Table_4-Unnamed_4
Genes (10): KNG1, CXCL1, S1PR4, CCL21, CCR7, CCL19, CD2, RELB, IRF8, IKZF1

Column: medi-103-e33705.nxml-Table_4-Unnamed_5
Genes (10): IKZF1, CCR7, PLCB2, RUNX3, TAGLN, ACTA2, S1PR4, KNG1, TEK, TIMP3

Column: medi-103-e33705.nxml-Table_4-Unnamed_6
Genes (10): IKZF1, TIMP3, RASGRP2, CCR7, PLCB2, PRSS23, KNG1, DCN, TEK, COX7A1

Column: medi-103-e33705.nxml-Table_4-Unnamed_7
Genes (10): CCR7, KNG1, IKZF1, CCL19, IRF8, ACTA2, CCL21, WDFY4, CXCL1, S1PR4

Column: medi-103-e33705.nxml-Table_4-Unnamed_8
Genes (10): CCL19, CCR7, CCL21, S1PR4, CXCL1, IRF8, TIMP3, IKZF1, PLCB2, KNG1

Column: medi-103-e33705.nxml-Table_4-Unnamed_9; medi-103-e33705.nxml-Table_4-Unnamed_10
Genes (10): IKZF1, ACTA2, TEK, DCN, CCR7, PLCB2, TIMP3, S1PR4, KNG1, TAGLN

Column: medi-103-e33705.nxml-Table_4-Unnamed_11
Genes (10): CSRP1, NES, CCL21, LGALS1, MYL9, ARHGAP9, CXCL1, CALD1, JAK3, TPM2
